Gene lists read by software from the paper's tables and supplementary files (Rummagene). Names were converted to human gene symbols, whatever the organism studied; row order is not kept.

Genes (7): TSHR SOX5 SUGCT AGMO DLG2 MEIS2 FOXG1
Column: v1.xml-Table_3-Gene_s

Genes (13): GKN2 ADCY1 DLGAP4 BMP10 CSMD1 ROBO2 CDH12 UBE2V1 SUPT16H FOXJ2 VSTM2A ZFHX4 MUC16
Column: mmc1.xlsx-S4B_Hot_region_windows-Unnamed_5

Genes (48): ROBO2 TULP1 MAB21L3 TEAD3 WNK4 BMP10 ZFHX4 ARHGAP22 MAPK14 ADCY1 PACC1 VSTM2A RIMBP3C ATP2B2 MUC16 GKN2 POC1A BDNF SCN2A SLITRK6 TSNARE1 PTPN1 TENM1 CSMD1 COL22A1 SMPD2 DLGAP4 GKN1 RAMP2 EZH1 UBE2V1 LHFPL5 TBC1D22B MICAL1 SUPT16H PIM1 FOXJ2 CDH12 VPS25 RRP9 SRPK1 RIPOR3 BRPF3 MAPK13 CLPS WDFY4 SLC26A8 FKBP5
Column: mmc1.xlsx-S4D_Gene_comparison-Table_S4D_Per-gene_presence_in_each_pool_pool-specific_category_and_number_of_hot-region_windows_overlapping_each_gene

Genes (21): COL18A1 NTF3 CDH9 GLI3 SLC10A2 LIPE DBX1 VSTM2A ADGRB3 FLRT2 TSPAN19 GLS CPPED1 PCDH20 LRFN5 BMP8A AMY2A PLA2G4A PCDH10 KCNG1 PLAU
Column: mmc3.xlsx-S2B_Retained_islands-Unnamed_17

Genes (65): RHNO1 RAB1B SEMA6D ZSWIM8 FOXJ2 IFNAR2 CSMD1 TSHR DGKB PTPRZ1 GRM5 AASS KIF21B NECAP1 TSNARE1 MEOX2 LIPE ANO2 TULP3 IL10RB PRMT8 AMDHD2 CPZ STK17A TERB1 ATP6V0C SOX5 FOXM1 TEAD4 CD9 BLVRA TSPAN9 WDR72 HECW1 FKBP4 ARL4A SCIN NXPH1 FGD4 EGFR SPHKAP VWF ADCY1 PSMA2 SERTAD2 CRIM1 VOPP1 ADARB2 SLC1A4 BICD1 PSME4 MRPL32 SFSWAP NFATC1 CEP68 CCDC88C SEC61G PRMT3 CTNNA3 NELL1 CHID1 LANCL2 SLC6A5 VSTM2A AGMO
Column: mmc4.xlsx-S3_Cross-replicated_genes-Table_S3_Candidate_genes_also_reported_in_previous_selection_scans_of_African_indigenous_chickens

Genes (28): KCND2 SFSWAP PCBP2 NCAM2 EXOC2 CSNK1G1 RPGR DGKB ZNF407 CD109 HHAT CTNND2 MTNR1B SPHKAP PCDH9 NXPH1 SCIN ATP9A MUC2 CELSR1 SMYD3 ADARB2 BASP1 CHID1 SMARCAD1 DLG2 SEMA6D AGMO
Column: mmc5.xlsx-S5B_Central_vs_Eastern-Unnamed_8

Genes (30): SUGCT ATG5 GRM5 HHAT AUTS2 CD109 GPC6 CHODL ENPP1 ASPH ASAP1 ARL4A CAPN2 UNC13C MICU1 ZFHX3 SMYD3 CFAP61 ZNF592 NFATC1 RBMS3 SEMA6D AGMO EPB41L4B SLIT3 ATL2 WDR72 MACF1 SOX5 SMCHD1
Column: mmc5.xlsx-S5C_Central_vs_Coastal-Unnamed_8

Genes (38): ADGRL3 SMYD3 ARL4A MGMT SEMA6D ASAP1 DGKB CDH12 PLD5 CCDC102B CCDC85C GSK3B ZNF385D ATP13A4 NXPH1 FAT4 USP51 PRKG1 TET2 HHAT ADGRB1 SLIT3 MEOX2 PTPN3 CDH18 SLC16A9 IRX2 AGMO AGBL1 TBCK LRRFIP1 BMPR2 WDFY4 TSNARE1 PARD3 TNFAIP2 MAP2K4 CPZ
Column: mmc5.xlsx-S5D_Central_vs_Highland-Unnamed_8

Genes (37): GRIK2 HHAT DISP1 GRIP2 MUC2 TBC1D1 ADGRB1 RD3 VPS13D LRP2 CSMD2 VRK1 ACYP2 MAGI2 CCSER1 DDRGK1 PSME4 FNDC3A DGKB EYS ATP9B SFSWAP SUGCT SOX5 SLC22A15 ITM2B PDXK PTPRO FRMPD4 FRMD4B RNASET2 BASP1 ELP4 WDR72 PTPN3 IL1RAPL1 MEIS2
Column: mmc5.xlsx-S5E_Coastal_vs_Eastern-Unnamed_8

Genes (40): PLEKHA5 GRIP2 ROS1 HS3ST5 CDH8 NRXN1 UNC13C VEGFC DIAPH3 PTPRG DIAPH2 BASP1 ESRRG AGBL1 DLG2 CD109 SOBP ADGRL3 FRMPD4 TSNARE1 HLF RRP15 CYP7B1 HHAT PSMD14 ATP9B GRID2 LDB2 LRFN5 GPATCH2 NAF1 PDE3A CAPN9 SLITRK6 TAFA2 DISP1 SMCHD1 KIF21B SUGCT UTRN
Column: mmc5.xlsx-S5F_Coastal_vs_Highland-Unnamed_8

Genes (31): HPGD EPB41L3 CTNNA3 CDH18 DMD KCNK10 KCTD12 KCND2 GPATCH2 RIMS1 OCA2 VRK1 TAFA2 CTNND2 HBS1L DLG2 MBOAT1 BMPR2 VIPR1 CD109 TSHR SFSWAP PCDH9 ROS1 FOXG1 ETV6 FNDC3A DIAPH3 MTHFD2L GTF2A1 ADGRB1
Column: mmc5.xlsx-S5G_Eastern_vs_Highland-Unnamed_8

Genes (34): KCNK17 NELL1 OLFM3 METTL15 SPATA17 HHAT ANO3 KLHL29 COL11A1 TRMT1L IVNS1ABP PHACTR1 EXTL3 DDX60 STX2 PDIA4 NALF1 RPGRIP1L SMCHD1 ARVCF HMCN1 GPATCH2 KDM8 RNPC3 SEMA3E FIBIN MTA3 INHBA GLI3 ADCY1 NDC80 PALMD SLC6A5 NCOR2
Column: mmc5.xlsx-S5H_Coastal_vs_Chinese-Unnamed_8

Genes (29): KCNQ3 DDX60 CDH20 MSRA COG5 INHBA MTHFD2L SEMA3E COL11A1 NELL1 GLI3 RNPC3 DIAPH3 ANO3 OLFM3 KLHL29 ATP9A RPGRIP1L STX2 SPATA17 KCNK17 NALF1 DAP USP54 CTNND2 CADM2 MTA3 ANK2 NCAM2
Column: mmc5.xlsx-S5I_Eastern_vs_Chinese-Unnamed_8

Genes (33): MTA3 MAML2 OTUD7A CNTNAP2 TENM1 PPP3CB SLIT3 PDIA4 CSMD1 OLFM3 CACNA1I MSRA ATP10A ARHGAP6 STX2 NF1 TRMT1L AP2B1 RAPGEF4 EPS8 DAP AGBL4 ADCY1 RYR2 COG5 NALF1 MSI2 IVNS1ABP NCOR2 HMCN1 ZMYM2 COL11A1 NBEA
Column: mmc5.xlsx-S5J_Highland_vs_Chinese-Unnamed_8

Genes (22): ADCY1 GLI3 CSMD1 COL11A1 SMARCD3 PRMT3 IVNS1ABP DDX60 OLA1 CDC42BPA OTUD7A HMCN1 NALF1 PALMD METTL15 MTA3 INHBA NCOR2 OLFM3 RNPC3 P2RY1 TRMT1L
Column: mmc5.xlsx-S5K_Central_vs_Chinese-Unnamed_8

Genes (126): NF1 MICAL1 RSL24D1 CMBL TRMT9B OTUD7A AVPR2 AGMO PNPLA8 ADAMTS7 SLC6A5 HHAT FN3KRP SOX5 CCDC88C COL11A1 FN3K NALF1 MTA3 GPATCH2 AKAP1 HAAO MORF4L1 GPR68 CD109 SUGCT SFSWAP KCND2 SPATA17 TAFA2 KCNK17 RHOD DIAPH3 SEMA6D TEX30 INHBA CPZ POGLUT2 TRMT2A FNDC3A ROS1 EYA3 VRK1 SLC22A15 KCNK16 CAB39L BASP1 ADGRB1 RAB27A HMCN1 STX2 BMPR2 ARL4A NXPH1 DDX60 ASAP1 TSNARE1 TRMT1L PAICS ASB10 ADGRL3 CDH18 ERCC5 ADCY1 CTNND2 OMG WDR72 IVNS1ABP PCDH9 METTL15 PTAFR AGBL1 LONRF1 MSRA EVI2A FRMPD4 SMPD2 MTHFD2L PTPN3 SMYD3 PEX1 NCAM2 ATP6V0C PALMD RPGRIP1L MACF1 UNC13C CIAO2A DGKB SBK2 ACCSL PDIA4 POFUT4 GRIP2 OLFM3 RNPC3 CHODL ANO3 BIVM DLG2 METTL21C GBX1 RANBP1 PRMT3 ATP9A ATP9B SETDB2 SMCHD1 COG5 SEC24C TEAD3 CHCHD1 DISP1 SEMA3E NELL1 CSMD1 GLI3 NCOR2 SLIT3 MUC2 KLHL29 DAP AMDHD2 KDM2A TBCD HMX1
Column: mmc5.xlsx-S5L_Shared_genes-Table_S5L_Genes_recovered_in_two_or_more_pairwise_comparisons_with_the_comparisons_involved_and_the_direction_of_selection_in_each

Genes (7): MEIS2 TSHR AGMO EYA3 SUGCT MTNR1B SOX5
Column: mmc5.xlsx-S5N_Jackknife-Table_S5N_Jackknife_stability_of_the_top_zone-specific_candidate_genes_when_one_or_two_individuals_are_dropped_from_the_focal_zone

Genes (26): ANO3 TSHR MTNR1B SEMA6D ADCY1 SUGCT EYA3 IFNAR2 CDH12 ZFHX4 LIPE ROBO2 AMY2A SOX5 TSNARE1 VSTM2A NELL1 FOXJ2 FOXG1 ADARB1 ZFHX3 STAT1 MEIS2 AGMO DLG2 FKBP5
Column: mmc6.xlsx-S6_Functional_annotation-Table_S6_Functional_annotation_of_top_candidate_genes

Genes (22): SEMA6D SOX5 ARL4A PSME4 GRM5 CPZ KIF21B NXPH1 ADARB2 TSHR ADCY1 ZFHX3 AGMO CHID1 LIPE SCIN VSTM2A DGKB GRID2 MEOX2 TSNARE1 SFSWAP
Column: mmc8.xlsx-S8B_Observed_overlaps-Unnamed_4

Paper: PMC13770733
